Paper: PMC9357325 (part 3 of 3)
Source: Rummagene, which extracts columns of genes from supplementary tables. Genes are given as human symbols even where the study used another organism, and not in the table's order.

Column: 12864_2022_8801_MOESM12_ESM.xlsx-Table_1-Unnamed_5
Caption: and one ROHRs in this area in the dataset from RZooRoH analysis (Additional file **12**)  Additional file 12: Table S12. Overlap of ROH regions (ROHRs) identified for lop and prick ear phenotypes
Genes (34): C12orf56 ACAN HOMER2 WHAMM ZNF592 PRIM2 KHDRBS2 GNS CRTC3 ALDH1L1 SH3GL3 ABHD2 ADAMTSL3 ZNF710 AP3B2 BLM TBK1 AP3S2 RASSF3 IDH2 RLBP1 RAB23 BTBD1 WDR73 UROC1 RCCD1 XPOT MFGE8 CPEB1 FANCI RPS17 IQGAP1 SLC41A3 ZXDC
